Gene lists read by software from the paper's tables and supplementary files (Rummagene). Names were converted to human gene symbols, whatever the organism studied; row order is not kept.

Genes (35): NDUFV3, RAB13, SLC25A36, RAB30, DEGS1, PCBP1, ARFIP1, NUP35, SCAMP2, LASP1, SAR1A, SCAMP1, MARCHF5, JCHAIN, RPS8, SEC22B, PRDX1, IFI35, TIMM23, CASP7, EIF4H, DHDH, CAPZA1, ETFA, COPS7A, PCYT1B, RPSA, MOB1A, BPHL, CTSS, YIF1A, STOML3, LSP1, EIF4A1, MRPL19
Column: 12917_2026_5692_MOESM1_ESM.docx-2-GeneName

Paper: PMC13682161
